Gene lists read by software from the paper's tables and supplementary files (Rummagene). Names were converted to human gene symbols, whatever the organism studied; row order is not kept.

Genes (190): SLC6A6, DUSP1, SLC25A1, KLF7, PLAC8, PLIN2, AKAP12, HK2, F3, SRPX, CDKN1C, VHL, BRS3, IDS, HAS1, ANKZF1, GCK, SLC2A3, PRDX5, PPFIA4, ENO3, ETS1, PNRC1, SDC4, P4HA1, DDIT4, TKTL1, CDKN1B, CAV1, KIF5A, STC2, EXT1, DPYSL4, FOSL2, UGP2, FAM162A, FBP1, AMPD3, RBPJ, ISG20, LALBA, SULT2B1, JUN, STC1, HDLBP, PPP1R3C, NDST2, GAA, NAGK, CASP6, ENO1, ZNF292, BGN, DDIT3, GALK1, PDK1, BNIP3L, IER3, TGFB3, ACKR3, NFIL3, SCARB1, GPC3, GYS1, SLC2A1, PIM1, NDRG1, B3GALT6, GRHPR, IGFBP1, TGFBI, SLC37A4, LXN, CA12, TNFAIP3, TPBG, HSPA5, SAP30, HACL2, CHST3, HS3ST1, PCK1, RORA, PDGFB, PAM, PGF, CCNG2, CDKN1A, HMOX1, TPST2, GAPDH, SLC2A5, EGFR, CSRP2, TMEM45A, NR3C1, MAP3K1, DCN, P4HA2, BCL2, KLF6, ALDOB, KDM3A, ERRFI1, MIF, IRS2, ENO2, PHKG1, EFNA1, BCAN, ADORA2B, ANXA2, PKP1, TPI1, FOS, VLDLR, MYH9, SDC3, ATP7A, ATF3, GPC4, ADM, S100A4, BTG1, MAFF, MT2A, ALDOA, LDHA, CHST2, KLHL24, PLAUR, TIPARP, DTNA, PYGM, B4GALNT2, TGM2, HEXA, NDST1, NEDD4L, XPNPEP1, ALDOC, IGFBP3, PGK1, ANGPTL4, FOXO3, ZFP36, GLRX, GAPDHS, PGM1, PPARGC1A, PFKL, PDK3, BHLHE40, GPI, VEGFA, SIAH2, LDHC, KDELR3, MXI1, COL5A1, HOXB9, CITED2, PFKFB3, EFNA3, INHA, GPC1, JMJD6, CP, PRKCA, SELENBP1, IL6, WSB1, NCAN, TES, GBE1, MT1E, EDN2, RRAGD, LOX, SERPINE1, PPP1R15A, GCNT2, TPD52, PKLR, PGM2, PFKP, CXCR4, AK4, HK1, SDC2
Column: pone.0269462.s007.xlsx-S4_Table-S4_Table_Univariate_cox_analysis_result_for_190_Hypoxia-related_genes_covered_in_TCGA-CESC_cohort
Caption: Of 200 hypoxia-related genes (HRGs) from MSigDB, 190 were covered in the TCGA-CESC dataset (**S4 Table**)  Univariate cox analysis result for 190 hypoxia-related genes covered in TCGA-CESC cohort.(XLSX)  Click here for additional data file

Paper: PMC9165826
